Paper: PMC3710486
Gene lists read by software from the paper's tables and supplementary files (Rummagene). Names were converted to human gene symbols, whatever the organism studied; row order is not kept.

Column: 1471-2164-14-467-S5.xlsx-HFF_RHJSRGT1only_RMA-GENE_SYMBOL
Caption: for 24 hours and determined host gene expression profiles using microarrays. We identified 146, 9**5**  Additional file 5: Table S4Consistently differentially expressed host genes between RH-ERP, RH-JSR and GT1. Human foreskin fibroblasts were infected for 24 hours with RH-ERP, RH-JSR and GT1, and host gene expression was determined through microarrays. Host transcripts which were consistently differentially expressed ≥1.5 fold between RH-ERP, RH-JSR and GT1 in each pairwise comparison were identified. Consistently differentially expressed host transcripts which were also ≥1.5 fold between RH and RH overexpressing ROP38 from a previous study were also identified [63]. Transcripts were annotated with gene description, strand type, GO term function, Gene Symbol and RefSeq IDs from the HG18 database  Click here for file
Genes (351): PTGIS, DPT, KIF18B, CDC20, PSG5, PSMB8, SPAG5, NCAPD2, IGF1, ITGA6, CCN2, H2BC21, TMEM176B, SRD5A2, MSRB2, EGR3, PCSK1, TRIOBP, ARHGAP19, CEP68, CUL4B, L1TD1, OXTR, SERPINB7, REEP4, RIGI, SAT1, PLCB4, UBE2C, GPC1, OAS1, HGF, CCL5, NPTX2, SNN, USP18, TMEM35A, PSG7, DLGAP5, PRMT2, N4BP2L1, PTGS1, JPT1, SYNPO, BCL2A1, IFI44, HSPA4L, TPX2, TOP2A, KLF5, CXCL1, HNRNPL, NRP2, GALNT6, CCN1, COL4A4, PDLIM5, SNCA, NFIB, SMPDL3A, H2AC18, CCNA2, PTGER3, MMP9, ISG15, TRPC6, PMCH, HNRNPA1, TGIF2, BNIP3, CXCL3, DHRS7, TK1, SLC18A2, HCFC1R1, SATB2, BUB1B, MT1M, CCNB1, L1CAM, CFI, NUDT2, NACAD, KRT34, PSG6, SPON1, ADGRG2, TXNIP, P3H2, NMT2, OAS3, IL1RN, NYNRIN, COL11A1, LY6E, MAFB, CENPF, CALML4, ABHD11, CKAP2, ITGB3, COL7A1, HNRNPD, GALNT10, TRHDE, PBK, KDM7A, NF2, RRM1, EPB41L1, TRPC4, COL5A3, ANOS1, TMCC2, ASB9, BEX4, CDK5RAP2, ARL4D, EDNRB, CXCL2, H1-3, PHF7, AOX1, PHLDA3, NUDT1, IGFBP5, ACYP1, SUV39H1, COL5A1, TMEM176A, ATP7A, GAL, HMGCL, CENPA, CCNB2, SPP1, CDKN3, ALDH3B1, EMC9, LYPD1, CH25H, COL1A1, TNFAIP3, UFSP2, CSPG4, FAHD2A, ARHGDIA, KIFC1, PLPP3, MYLK, NDC80, CFD, SIVA1, IFI35, FAM110B, IGFBP3, PSG4, ARMC9, NEIL3, ENTPD1, CENPM, SMARCAL1, KIF4A, HSD11B1, HTATIP2, PGF, MFHAS1, LAMB3, STMN2, ALDH1A1, CDKN1C, RCAN2, MMP19, ASPM, FANCI, INA, ARL6IP5, LYRM9, RABGAP1L, KRT33A, EGR4, CEP55, CENPI, HERC6, PSG3, HSPB3, DRAM1, GUCY1A1, SOCS2, ADAM12, CRYAB, MKI67, AAMDC, CREBZF, STN1, ZC2HC1A, LAMA4, HMMR, HES1, GUCY1B1, FAM117A, LGALS8, LYPD3, KIF22, GCLC, NRG1, PTHLH, IL10RB, GSTA4, PSG1, UPP1, MMP10, SHISAL1, SP110, KIF11, ITIH5, OASL, SPINT1, AHNAK2, ELN, CST4, BLVRA, VGLL3, APBB2, IRF7, NR4A2, HAND1, SIAH1, MARCHF2, AMOTL2, GATA6, KLF9, CCNE2, AREG, AQP3, APOLD1, CDH3, THBD, NCAPG, NIT1, TRIP13, AURKB, FRY, SMOX, PSG9, RAD54B, PGPEP1, LMNA, SLC16A6, SNAPC5, KRT19, ETNK1, FABP3, MT1F, IFIT1, PCLO, MEGF6, BBX, CEBPD, NDRG1, RARRES1, GALK2, GPR39, SSX2IP, TFPI2, CRABP1, TMEM100, PDK3, CES2, AFAP1, TACSTD2, CCHCR1, RNASEH2A, TNFRSF11B, RABGGTB, SGCD, IFI6, NR4A3, CASP1, NREP, GAB2, CACNB2, KIF20B, GRIA1, DIDO1, POU2AF1, HERC5, TSPAN13, GAS1, ZBTB10, SDC3, BUB1, NUDT4, ST6GAL1, CXCL6, CROT, ADRA2C, ALDH6A1, PDGFA, BIRC5, BCLAF1, ITGBL1, CREM, FLNC, CDK1, POLA2, ETV5, DIRAS3, OLFML1, SCHIP1, PPL, PHKB, TUFT1, IFIH1, SST, TOX, SLC12A2, PRPF39, GAS6, SAMHD1, AKR1C3, DHFR, LRRC15, TPM1, CAPG, ACOX2, ESPL1, HAO2, DNAJB9, TRIM14, AK1, FOS, SFRP1, NRCAM, CSPG5, PENK, ATP1B1, IER3, CYP21A2, MX1, TDRD7, PNMA8A, MEAK7, DHPS, TAGLN, PDLIM2, XAF1, FLRT2, SLC35G2, EFEMP1, AURKA
